Paper: PMC11144412
Gene lists read by software from the paper's tables and supplementary files (Rummagene). Names were converted to human gene symbols, whatever the organism studied; row order is not kept.

Column: jir-17-3475.nxml-Table_3-Core_Targets
Genes (25): FOS, PPARG, HSP90AA1, PTGS2, STAT3, MYC, CASP3, TLR4, EGFR, NFKBIA, TNF, CYCS, VEGFA, CCND1, MAPK3, ESR1, CXCL8, IL6, TP53, SRC, HMOX1, JUN, MMP9, RELA, IL1B
